Source: Rummagene, which extracts columns of genes from supplementary tables. Genes are given as human symbols even where the study used another organism, and not in the table's order.

Genes (57): IRF1, GSDMC, GPX4, HMGB1, CHMP6, CASP4, NOD1, CHMP4B, ELANE, CASP5, TNF, TP53, ZBP1, NLRP1, NLRP2, PYCARD, NLRP7, CHMP2A, GZMB, CHMP4C, CHMP7, DHX9, CHMP4A, SCAF11, APIP, TIRAP, NLRP9, GSDMD, NAIP, GSDME, CASP6, GSDMB, IL6, PLCG1, IL1A, GZMA, CASP1, IL1B, NLRC4, BAK1, TP63, GSDMA, NOD2, PRKACA, CASP9, PJVK, IRF2, NLRP3, AIM2, CHMP2B, NLRP6, CASP3, CYCS, IL18, CHMP3, CASP8, BAX
Column: 12967_2023_4350_MOESM1_ESM.docx-0-Gene
Caption: and the Molecular Signatures Database (MSigDB) database, and they are presented in Additional file **1**  Additional file 1: Table S1. Pyroptosis-related genes from literature and databases. Figure S1. Pyroptosis-related genes obtained from literature, Reactome gene sets and GOBP gene sets from MSigDB database. (A) Venn (B) Column

Paper: PMC10360355
